Paper: PMC5955148
Source: Rummagene, which extracts columns of genes from supplementary tables. Genes are given as human symbols even where the study used another organism, and not in the table's order.

Column: oncotarget-09-22123-s002.xlsx-PSM_Scoring-Gene_Symbol; oncotarget-09-22123-s002.xlsx-All_SAINT_probabilities-Gene_Symbol
Caption: protein-protein interactions were scored using Significance Analysis of Interactome (SAINT) probabilistic scoring (Figure 2A, **Supplementary Table 1**)
Genes (1896): AAAS, AARS1, ABCB7, ABCD3, ABCE1, ABCF1, ABCF2, ABCF3, ABI1, ABL2, ACACA, ACACB, ACAD8, ACADL, ACADM, ACADS, ACAP2, ACAT1, ACE2, ACLY, ACO2, ACOT7, ACP1, ACSL1, ACSL4, ACSL5, ACTA1, ACTA2, ACTB, ACTBL2, ACTC1, ACTG1, ACTG2, ACTL6A, ACTL6B, ACTN4, ACTR10, ACTR1A, ACTR1B, ACTR2, ACTR3, ACTR3B, ACTR5, ADAR, ADD1, ADD3, ADNP, ADPGK, ADRM1, ADSL, AFG2A, AFG3L2, AFTPH, AGO2, AGO3, AGO4, AHCTF1, AHSA1, AIFM1, AIMP1, AIMP2, AK2, AKAP8, AKAP8L, ALB, ALDH16A1, ALDH1A1, ALDH1A2, ALDH1A3, ALDH1B1, ALDH2, ALDH9A1, ALDOA, ALDOC, ALG2, ALG5, ALMS1, ALYREF, AMBRA1, AMD1, AMOT, AMOTL1, AMOTL2, ANAPC1, ANAPC11, ANAPC2, ANAPC4, ANAPC5, ANAPC7, ANK2, ANKFY1, ANKLE2, ANKRD10, ANKRD17, ANKRD26, ANKRD28, ANKRD44, ANKRD52, ANKS1B, ANP32A, ANP32B, ANXA2, AP3S1, APOB, AQR, ARCN1, ARF1, ARF3, ARF4, ARF5, ARFGAP2, ARFGEF2, ARGLU1, ARHGAP21, ARHGAP30, ARHGAP31, ARHGDIA, ARHGDIB, ARHGEF2, ARHGEF40, ARHGEF6, ARHGEF7, ARID1A, ARID4B, ARID5B, ARIH1, ARL1, ARL3, ARL8A, ARL8B, ARMC6, ARMC8, ARPC1B, ARPC2, ARPC3, ARPC4, ARPC5, ARPC5L, ARRDC1, ASAP2, ASH2L, ASNS, ASPN, ASRGL1, ATAD2, ATAD3A, ATF1, ATF7IP, ATOX1, ATP12A, ATP1A1, ATP1A2, ATP1A3, ATP1A4, ATP2A1, ATP2A2, ATP2A3, ATP2B1, ATP2B2, ATP4A, ATP5F1A, ATP5F1B, ATP5F1C, ATP5F1D, ATP5F1E, ATP5PB, ATP5PD, ATP5PF, ATP5PO, ATP6V1H, ATXN10, ATXN2L, AZIN2, BABAM1, BAG2, BAG6, BAX, BCCIP, BCL11A, BCL7A, BCL7B, BCLAF1, BCOR, BCORL1, BIRC6, BLK, BLM, BOD1, BOLA1, BPNT1, BRD7, BSG, BTAF1, BTBD7, BUB3, C3, CAD, CALM1, CALML3, CALU, CAMK2A, CAMK2B, CAMK2D, CAMK2G, CAND1, CANX, CAP1, CAP2, CAPRIN1, CAPRIN2, CAPZA1, CAPZA2, CAPZB, CARM1, CASP3, CASP6, CBFB, CBLL1, CBX3, CCAR1, CCAR2, CCDC12, CCDC186, CCDC88A, CCDC88B, CCDC88C, CCND1, CCP110, CCT2, CCT3, CCT4, CCT5, CCT6A, CCT6B, CCT7, CCT8, CD2BP2, CD93, CDC16, CDC23, CDC26, CDC27, CDC37, CDC42, CDC45, CDC73, CDK1, CDK12, CDK13, CDK14, CDK15, CDK16, CDK17, CDK18, CDK2, CDK20, CDK2AP1, CDK2AP2, CDK4, CDK5, CDK6, CDK9, CDSN, CELF1, CELF2, CEP162, CEP170, CEP43, CERS2, CFL1, CFL2, CHAC2, CHCHD4, CHD4, CHD5, CHERP, CIAO1, CIAO2B, CILK1, CKAP4, CKAP5, CLASP2, CLCC1, CLIP1, CLIP2, CLNS1A, CLP1, CLTA, CLTB, CLTC, CNBP, CNOT1, CNOT10, CNOT11, CNOT2, CNOT3, CNOT6L, CNOT7, CNOT8, CNOT9, CNP, CNTLN, COG1, COG2, COG3, COG4, COG6, COG7, COG8, COPA, COPB1, COPB2, COPE, COPG1, COPG2, COPS4, COPS6, COQ3, COQ5, CORO2A, COXFA4, CP, CPNE1, CPS1, CPSF1, CPSF2, CPSF3, CPSF4, CREB1, CREM, CRKL, CRNKL1, CSDE1, CSE1L, CSK, CSTB, CSTF2, CTBP1, CTBP2, CTNND2, CTPS2, CTR9, CTSB, CTSZ, CUL5, CUX1, CXXC1, CYB5B, CYFIP1, DAP3, DARS1, DAZAP1, DBI, DCAF7, DCTN1, DCTN2, DCTN3, DCTN4, DCTN6, DDA1, DDB1, DDOST, DDX1, DDX17, DDX20, DDX21, DDX25, DDX39B, DDX3X, DDX3Y, DDX4, DDX41, DDX5, DDX6, DEK, DENND5A, DERA, DES, DHCR24, DHX15, DHX29, DHX57, DHX8, DIDO1, DLD, DLST, DMAP1, DNAH5, DNAJA1, DNAJA2, DNAJA3, DNAJB11, DNAJB6, DNAJC10, DNAJC17, DNAJC2, DNAJC3, DNAJC7, DNM2, DNMT1, DNPH1, DNTTIP2, DOCK11, DOCK2, DOCK3, DOCK4, DOCK5, DOCK7, DOCK8, DOCK9, DOP1A, DPF2, DPM1, DPP9, DPY30, DPYSL2, DSP, DSTN, DTX3L, DTYMK, DUSP19, DUSP8, DUT, DVL2, DVL3, DYNC1H1, DYNC1I2, DYNC1LI1, DYNC1LI2, DYNLL1, DYNLL2, DYNLRB1, DYRK1A, DYRK1B, EAF1, ECHS1, ECI1, EDC4, EDEM3, EEA1, EEF1A1, EEF1A2, EEF1B2, EEF1D, EEF1E1, EEF1G, EEF2, EFHD1, EFHD2, EFTUD2, EGFL7, EHD4, EHMT1, EHMT2, EIF2AK3, EIF3A, EIF3B, EIF3C, EIF3D, EIF3E, EIF3F, EIF3G, EIF3H, EIF3I, EIF3K, EIF3L, EIF3M, EIF4A1, EIF4A2, EIF4A3, EIF4B, EIF4E, EIF4E2, EIF4G1, EIF4G3, EIF4H, EIF5A, EIF5A2, EIF5B, EIF6, ELAVL1, ELL, ELMO1, ELOB, ELOC, ELP1, ELP3, EMB, EMC8, EMILIN1, EML4, ENO1, ENO2, ENO3, EP300, EPRS1, EPS15, ERAP1, ERH, ERO1A, ETFA, ETFB, EXOC1, EXOC3, EXOC4, EXOC5, EXOC6, EXOC7, EXOSC1, EXOSC9, EZR, FAF2, FAM120A, FAM76B, FANCI, FAR1, FARSA, FASN, FASTKD5, FBL, FBLL1, FBXO30, FBXW8, FDPS, FER, FERMT3, FGFR1, FGFR1OP2, FGFR2, FGFR3, FGR, FHL3, FIG4, FIGNL1, FIP1L1, FKBP15, FKBP4, FKBP5, FKBP8, FLG2, FLII, FLNA, FLNB, FLNC, FLT1, FLT3, FLT4, FMNL1, FMR1, FNBP4, FOXK1, FOXK2, FRK, FUBP1, FUS, FXR1, FXR2, FYN, G3BP1, GADD45GIP1, GALK1, GANAB, GAPDHS, GART, GATAD2A, GATAD2B, GBE1, GCAT, GCLC, GCLM, GEMIN5, GFAP, GID8, GIGYF2, GIT1, GIT2, GLG1, GLO1, GLRX, GLUD1, GLYR1, GMDS, GMPPA, GMPS, GNA12, GNA13, GNAI1, GNAI2, GNAL, GNAO1, GNAS, GNAT1, GNAT2, GNAT3, GNB1, GNB2, GNB3, GNB4, GNL3, GNPNAT1, GOLGA3, GOLPH3, GOT2, GPHN, GPR62, GPX1, GPX4, GRB2, GRN, GSDMD, GSE1, GSN, GSPT1, GSPT2, GSR, GSTP1, GTF2E2, GTF3C1, GTF3C2, GTF3C4, GTF3C5, GTPBP1, GYS1, H1-2, H1-4, H2AC20, H2AC21, H2AC25, H2AJ, H2AX, H2AZ1, H2AZ2, H2BC21, H2BC3, H3-3A, H3C10, HACD3, HADHB, HAT1, HAUS3, HAUS5, HAUS8, HAX1, HCFC1, HCK, HCLS1, HDAC1, HDAC2, HDAC3, HDAC5, HDAC6, HDAC8, HDAC9, HDGF, HELLS, HIC2, HINT1, HIRA, HK1, HK2, HK3, HKDC1, HMBS, HMGB1, HMGB2, HMGB3, HNRNPA0, HNRNPA1, HNRNPA2B1, HNRNPA3, HNRNPAB, HNRNPD, HNRNPDL, HNRNPF, HNRNPH1, HNRNPH2, HNRNPK, HNRNPL, HNRNPM, HNRNPU, HOXB3, HSD11B2, HSD17B12, HSP90AA1, HSP90AB1, HSP90B1, HSPA14, HSPA1A, HSPA1L, HSPA2, HSPA4, HSPA4L, HSPA5, HSPA8, HSPA9, HSPD1, HSPH1, HTRA2, HTRA4, HUWE1, HYCC1, IARS1, ICAM2, ICE1, IDH3A, IDH3B, IDH3G, IFNB1, IGBP1, IKBKB, IKZF1, IKZF2, IKZF4, IMPA1, IMPA2, IMPACT, IMPDH2, INA, INPP5D, INPPL1, INTS14, INTS4, INTS5, INTS6, INTS8, IPO11, IPO5, IPO7, IPO8, IPO9, IQGAP2, IRAG2, IRF2BP2, IRF8, ISCU, ITGAM, IVNS1ABP, JAK1, JAK2, JRK, JUP, KARS1, KATNAL2, KCMF1, KCNK10, KCTD5, KDM1A, KDM3B, KDM5A, KDR, KEAP1, KHDRBS1, KHDRBS2, KHDRBS3, KHSRP, KIF11, KIF15, KIF20B, KIF2B, KIF5A, KIF5B, KIF5C, KIT, KLC1, KLC2, KLC4, KLHDC7A, KMT2A, KNTC1, KPNA1, KPNA2, KPNA3, KPNA4, KPNA6, KPNB1, KRT1, KRT10, KRT13, KRT14, KRT15, KRT16, KRT18, KRT19, KRT2, KRT20, KRT23, KRT24, KRT25, KRT27, KRT28, KRT4, KRT5, KRT6A, KRT6B, KRT7, KRT71, KRT72, KRT73, KRT74, KRT75, KRT76, KRT77, KRT79, KRT8, KRT81, KRT82, KRT84, KRT85, KRT86, KTI12, LAMB3, LAMP2, LANCL1, LANCL2, LARP1, LARS1, LAS1L, LBR, LCK, LCP1, LDB1, LDHA, LDHB, LEO1, LGALS1, LGALS3BP, LIMD1, LMNB1, LMNB2, LPXN, LRCH1, LRRC14, LRRC40, LRRFIP1, LRRFIP2, LSM12, LSM14A, LSM4, LSP1, LTN1, LUC7L2, LY9, LYN, LYPLA1, MACF1, MAD1L1, MAD2L1, MAEA, MAK, MAN2C1, MAP2K3, MAP3K7, MAP4, MAPK1, MAPK10, MAPK11, MAPK12, MAPK14, MAPK15, MAPK3, MAPK8, MAPK9, MAT1A, MAT2A, MAT2B, MATK, MATR3, MBD2, MBD3, MBNL1, MBNL2, MBNL3, MCCC1, MCCC2, MCM2, MCM3, MCM4, MCM5, MCM6, MCM7, MCM9, MCMBP, MCRS1, MDC1, MDH2, ME2, MECOM, MED1, MED12, MED13, MED14, MED15, MED17, MED18, MED21, MED23, MED24, MED27, MED29, MED30, MED4, MED8, MED9, MEF2C, METTL1, MFHAS1, MFSD6, MIA3, MIF, MKLN1, MLH1, MOB2, MOB4, MORC3, MRPL1, MRPL10, MRPL12, MRPL13, MRPL15, MRPL17, MRPL18, MRPL19, MRPL2, MRPL20, MRPL21, MRPL22, MRPL23, MRPL27, MRPL28, MRPL3, MRPL32, MRPL37, MRPL38, MRPL39, MRPL4, MRPL41, MRPL42, MRPL43, MRPL44, MRPL45, MRPL47, MRPL49, MRPL50, MRPL53, MRPL57, MRPL58, MRPL9, MRPS10, MRPS14, MRPS15, MRPS16, MRPS17, MRPS18A, MRPS18C, MRPS2, MRPS21, MRPS22, MRPS23, MRPS24, MRPS26, MRPS27, MRPS28, MRPS30, MRPS31, MRPS33, MRPS34, MRPS35, MRPS5, MRPS7, MRPS9, MSH2, MSH6, MSL1, MSN, MSRA, MSTO1, MT-ATP8, MT-CO2, MTA1, MTA2, MTAP, MTDH, MTFR1L, MTHFD1, MTHFD1L, MTMR14, MTMR3, MTPN, MTREX, MX1, MX2, MYBBP1A, MYCBP, MYCBP2, MYH1, MYH10, MYH11, MYH14, MYH3, MYH4, MYH6, MYH7, MYH7B, MYH8, MYH9, MYL1, MYL12A, MYL12B, MYL3, MYL6, MYL6B, MYL9, MYLK, MYLK2, MYLK3, MYLK4, MYO18A, MYO1C, MYO5A, MYO5B, MYO9A, MYO9B, MZT1, N4BP2L2, NAA10, NAA11, NAA15, NAA16, NACC1, NADK2, NAP1L1, NARS1, NASP, NCAPD2, NCAPD3, NCAPG, NCAPG2, NCAPH, NCAPH2, NCBP1, NCOR1, NCOR2, NDRG1, NDUFA2, NDUFS1, NDUFS2, NDUFS3, NEDD1, NEFH, NEFL, NEFM, NEK7, NES, NFIL3, NFKB1, NHERF1, NIPBL, NISCH, NLK, NME1, NME2, NOB1, NONO, NOP56, NOP58, NPEPPS, NPM1, NPM3, NR2E1, NR3C1, NR5A2, NSF, NSMCE1, NSMCE2, NSMCE3, NSUN2, NT5C2, NTPCR, NUBP2, NUDCD2, NUDT21, NUDT5, NUFIP2, NUP107, NUP133, NUP155, NUP160, NUP188, NUP205, NUP210, NUP214, NUP37, NUP43, NUP50, NUP62, NUP85, NUP88, NUP93, NUP98, NUPR2, NVL, NWD2, NXF1, OAT, OGDH, OGT, ORC1, ORC4, OSBPL8, OSTC, OTUB1, OTUD4, P4HA1, P4HB, PABPC1, PAF1, PAICS, PAK2, PANK4, PARK7, PARP9, PBDC1, PBK, PCBP1, PCBP2, PCBP3, PCCA, PCCB, PCK2, PCNA, PCYT1A, PCYT1B, PDCD6, PDCD6IP, PDE4DIP, PDGFRA, PDGFRB, PDHA1, PDHB, PDIA3, PDIA4, PDIA6, PDILT, PDK2, PDK3, PDRG1, PDS5B, PDXDC1, PEAK1, PEBP1, PELO, PEPD, PFAS, PFDN2, PFDN5, PFKFB1, PFKFB2, PFKFB4, PFKL, PFKM, PFKP, PGAM1, PGAM5, PGPEP1, PHB1, PHB2, PHF14, PHF5A, PHGDH, PHKA2, PHKB, PHKG2, PHLDB1, PHPT1, PI4KA, PIAS1, PIAS2, PIH1D1, PIKFYVE, PIP5K1A, PIP5K1B, PIP5K1C, PITPNB, PITRM1, PKLR, PKM, PKN2, PLCB1, PLCG2, PLEC, PLEK, PLEKHA2, PLOD3, PLS1, PLS3, PLXNB2, PML, PNPO, POLA2, POLD1, POLD2, POLD3, POLDIP3, POLE2, POLQ, POLR1C, POLR2A, POLR2B, POLR2C, POLR2E, POLR2H, POLR2J, PON2, PPA1, PPA2, PPHLN1, PPIA, PPIB, PPIH, PPIL1, PPM1A, PPM1B, PPM1G, PPP1CA, PPP1CC, PPP1R12A, PPP1R12C, PPP2CA, PPP2CB, PPP2R1A, PPP2R1B, PPP2R2A, PPP2R2B, PPP2R2C, PPP2R2D, PPP4C, PPP4R2, PPP4R3A, PPP6C, PPP6R1, PPP6R2, PPP6R3, PRDM16, PRDX1, PRDX2, PRDX4, PRDX6, PRKACA, PRKACB, PRKAR1A, PRKAR1B, PRKAR2A, PRKCSH, PRKDC, PRMT1, PRMT5, PRMT8, PROSER1, PRPF19, PRPF3, PRPF31, PRPF39, PRPF4, PRPF40A, PRPF6, PRPF8, PRPH, PRPS1, PRPS2, PRPSAP1, PRRC2A, PRRC2C, PRUNE1, PSIP1, PSMA1, PSMA2, PSMA3, PSMA4, PSMA5, PSMA6, PSMA7, PSMA8, PSMB1, PSMB2, PSMB3, PSMB4, PSMB5, PSMB6, PSMB7, PSMB8, PSMB9, PSMC1, PSMC2, PSMC3, PSMC4, PSMC5, PSMC6, PSMD1, PSMD10, PSMD11, PSMD12, PSMD13, PSMD14, PSMD2, PSMD3, PSMD4, PSMD6, PSMD7, PSMD8, PSMD9, PSME1, PSME2, PSMG1, PSMG3, PSMG4, PSPC1, PSPH, PTBP1, PTBP2, PTBP3, PTCD3, PTGES3, PTK2, PTK2B, PTMA, PTPMT1, PTPN11, PTPN7, PTPRC, PTS, PUF60, PUM1, PUM2, PYCR3, PYGB, PZP, RAB10, RAB12, RAB14, RAB15, RAB18, RAB1A, RAB1B, RAB26, RAB27A, RAB30, RAB33B, RAB35, RAB37, RAB39B, RAB3A, RAB3B, RAB3C, RAB3D, RAB3GAP2, RAB43, RAB4A, RAB4B, RAB5A, RAB5B, RAB5C, RAB6A, RAB6B, RAB8A, RAB8B, RABGAP1, RABIF, RAC1, RAC2, RAC3, RACGAP1, RACK1, RAD21, RAD50, RAD51, RAE1, RAF1, RALGAPB, RAN, RANBP1, RANBP10, RANBP2, RANBP3, RANBP9, RANGAP1, RAP1A, RAP1B, RARS1, RASAL3, RBBP4, RBBP5, RBBP7, RBM10, RBM14, RBM17, RBM25, RBM3, RBM39, RBM5, RBM6, RBPJ, RCBTB2, RCC2, RCN1, RCN2, RCOR1, RCOR3, RDX, RECQL, REEP5, REL, REPS1, REST, REXO2, RFC2, RFC3, RFC4, RFC5, RHEB, RHOG, RHOJ, RHOQ, RHOT1, RHOT2, RHPN2, RICTOR, RIF1, RINL, RMND5A, RNF2, RNF20, RNF213, RNF215, RNF26, RNF40, RNGTT, RNH1, RNPS1, ROCK1, ROCK2, RP9, RPA2, RPA3, RPAP3, RPL10, RPL10A, RPL10L, RPL11, RPL12, RPL13, RPL15, RPL17, RPL18, RPL19, RPL22, RPL22L1, RPL24, RPL27A, RPL28, RPL29, RPL3, RPL36, RPL36A, RPL37A, RPL38, RPL4, RPL5, RPLP2, RPN1, RPN2, RPS10, RPS11, RPS12, RPS14, RPS16, RPS17, RPS18, RPS19, RPS2, RPS20, RPS21, RPS24, RPS25, RPS26, RPS27A, RPS27L, RPS28, RPS3, RPS4X, RPS5, RPS6KA5, RPS8, RPS9, RPSA, RPTOR, RRAD, RRBP1, RRM1, RRM2, RSRC1, RTCB, RTF2, RTKN, RUNX1, RUNX2, RUVBL1, RUVBL2, S100A10, SAE1, SAFB, SAMD1, SAMSN1, SAP130, SAP30, SART1, SATB1, SATB2, SBF1, SCAMP3, SCLY, SCRIB, SCYL2, SDF2L1, SDF4, SDHA, SDHB, SEC13, SEC23B, SEC31A, SEC61A1, SEC61A2, SEC61B, SEH1L, SEL1L, SELENBP1, SENP1, SERBP1, SETDB1, SETX, SF1, SF3A1, SF3A2, SF3A3, SF3B1, SF3B3, SF3B4, SF3B5, SF3B6, SFN, SFPQ, SGTA, SH3BGRL, SHC1, SHMT1, SHMT2, SIN3A, SKIC8, SLAIN1, SLAIN2, SLC16A1, SLC16A3, SLC1A4, SLC25A12, SLC25A13, SLC25A3, SLC25A31, SLC25A4, SLC25A5, SLC33A1, SLC39A7, SLC3A2, SLC7A1, SLC7A5, SLC7A6, SMAD1, SMAD2, SMAD3, SMAD5, SMAD9, SMARCA2, SMARCA4, SMARCA5, SMARCAD1, SMARCB1, SMARCC1, SMARCC2, SMARCD1, SMARCD2, SMARCD3, SMARCE1, SMC1A, SMC2, SMC3, SMC4, SMC5, SMC6, SMCHD1, SMPD4, SNRNP200, SNRNP40, SNRPA, SNRPA1, SNRPB, SNRPB2, SNRPD1, SNRPD2, SNRPD3, SNRPE, SNRPF, SNRPG, SNRPN, SNX27, SOD1, SON, SP1, SP4, SPIN1, SPN, SPRR1A, SPRR2D, SPRR2G, SPTA1, SPTAN1, SPTBN1, SPTLC1, SQSTM1, SRM, SRP68, SRPK1, SRPK2, SRPRB, SRRM2, SRSF1, SRSF2, SRSF3, SRSF4, SRSF5, SRSF6, SRSF7, SS18, SSBP2, SSBP3, SSH2, SSR1, SSR4, SSU72, STAG1, STAG2, STAG3, STAT1, STAT3, STAT5A, STAT5B, STIP1, STK17B, STK38, STK38L, STMN1, STMN2, STRAP, STRIP1, STRIP2, STRN, STRN3, STRN4, STT3A, STT3B, STX17, SUB1, SUCLG1, SUCLG2, SUDS3, SUMO1, SUMO2, SUN1, SUN2, SYMPK, SYNCRIP, SYNJ1, TAB1, TAB2, TAB3, TAF12, TAF4B, TAGLN2, TAGLN3, TAMM41, TAOK2, TARDBP, TARS3, TAX1BP3, TBC1D5, TBCB, TBL1X, TBL1XR1, TBL2, TCEA1, TCF12, TCF4, TCOF1, TCP1, TECR, TENT4B, TES, TET2, TFRC, THEM6, THOC1, THOC2, THOC3, THOC5, THRAP3, TIMM13, TIMM44, TIMM50, TK1, TKT, TKTL1, TLK2, TLN1, TMOD1, TMOD2, TMOD3, TMPO, TMPRSS13, TMX1, TMX3, TNNI3K, TNPO1, TNRC6B, TOP2A, TOP2B, TPI1, TPM1, TPM2, TPM3, TPM4, TPP1, TPP2, TPR, TPT1, TPX2, TRADD, TRAF3IP3, TRAP1, TRAPPC11, TRAPPC12, TRAPPC3, TRIM21, TRIM28, TRIM32, TRIM33, TRIM35, TRIOBP, TRIP13, TRIP4, TRMT10C, TRMT2A, TRPM2, TRPS1, TRRAP, TSSC4, TTC23L, TTC27, TUBA1A, TUBA1B, TUBA1C, TUBA8, TUBAL3, TUBB, TUBB1, TUBB2A, TUBB2B, TUBB3, TUBB4A, TUBB4B, TUBB6, TUBG1, TUBG2, TUBGCP2, TUBGCP3, TUBGCP4, TUFM, TWF1, TWF2, TXNDC12, TXNL1, TYK2, TYMS, U2AF1, U2AF2, U2SURP, UBA1, UBA52, UBAP2L, UBB, UBC, UBE2I, UBE2L3, UBE2N, UBE2V1, UBE2V2, UBE3A, UBE3C, UBR4, UBR5, UBXN1, UCK1, UCK2, UFC1, UGGT1, UMPS, UNK, UPF1, URI1, USO1, USP10, USP11, USP15, USP34, USP4, USP7, USP9X, UTP20, UXT, VAC14, VAPA, VAPB, VARS1, VAV1, VCP, VDAC2, VDAC3, VIM, VPS13B, VPS16, VPS35, VPS4A, VPS4B, VPS50, VPS51, VRK1, VWA5A, VWA5B2, VWA8, WAC, WAPL, WARS1, WASHC1, WASHC3, WDHD1, WDR26, WDR33, WDR45B, WDR5, WDR59, WDR77, WDR81, WDR91, WIZ, WNK1, WTAP, WWTR1, XPNPEP1, XPO1, XPO4, XPO5, XPO7, XPOT, XRN2, YARS2, YES1, YPEL5, YTHDF2, YWHAB, YWHAE, YWHAG, YWHAH, YWHAQ, YWHAZ, YY1, YY2, ZAN, ZC3H13, ZC3H18, ZEB2, ZGRF1, ZKSCAN3, ZMYM2, ZMYM4, ZMYM5, ZNF326, ZNG1A, ZNRD2, ZWILCH, ZZEF1

Column: oncotarget-09-22123-s002.xlsx-Overlapping_proteins-Gene_Symbol
Caption: protein-protein interactions were scored using Significance Analysis of Interactome (SAINT) probabilistic scoring (Figure 2A, **Supplementary Table 1**)
Genes (20): ALDH2, ARL8B, CDC73, CTR9, HSPH1, KNTC1, LEO1, MSH2, MSTO1, PAF1, PDK3, PFKM, PRPF40A, PSMD9, RNH1, SKIC8, STAT1, STK17B, SUCLG2, TUBG1

Column: oncotarget-09-22123-s002.xlsx-CDC73_3YF_enriched-Gene_Symbol
Caption: protein-protein interactions were scored using Significance Analysis of Interactome (SAINT) probabilistic scoring (Figure 2A, **Supplementary Table 1**)
Genes (82): ACTL6B, ACTR10, ACTR2, ANAPC2, ANAPC4, ANKRD44, ARHGAP21, CCDC88C, CLIP1, CLIP2, CSDE1, CSE1L, CTBP1, DES, DNAJA3, EEA1, EHMT1, ELL, ELMO1, EXOC5, GBE1, GEMIN5, GIT1, GLYR1, GOLGA3, GSR, GTF3C1, GTF3C4, HDAC6, HDAC8, HK2, INPP5D, KHDRBS1, MAD1L1, MAP4, MCCC1, MCM4, MECOM, MED17, MX1, MX2, MYO1C, MYO5A, NCAPD3, NCOR2, NEK7, NPEPPS, P4HA1, PCCA, PCCB, PDS5B, PDXDC1, PLS1, PML, PPP4R2, PPP4R3A, PRKDC, RANBP10, RBBP5, RBM5, RNF213, RNGTT, ROCK2, SCRIB, SMC5, SYNJ1, TET2, TLN1, TNRC6B, TRIM35, TRMT2A, TRRAP, U2SURP, UBR4, USP9X, VRK1, WAPL, WIZ, XPO7, ZC3H18, ZMYM2, ZMYM4

Column: oncotarget-09-22123-s002.xlsx-CDC73_enriched-Gene_Symbol
Caption: protein-protein interactions were scored using Significance Analysis of Interactome (SAINT) probabilistic scoring (Figure 2A, **Supplementary Table 1**)
Genes (24): ACADM, ACADS, ATP6V1H, ATXN10, COQ3, DNAJB6, ERAP1, ETFA, HNRNPM, IDH3A, MTFR1L, NSF, NSUN2, NUP93, PDHB, RCN2, RFC5, RPTOR, SLC25A12, TFRC, TRIP13, UBE3C, UMPS, XPOT
